Paper: PMC12678347
Source: Rummagene, which extracts columns of genes from supplementary tables. Genes are given as human symbols even where the study used another organism, and not in the table's order.

Column: DataSheet2.docx-4-编号
Genes (8): C12orf57, C2, C3, C4A, C5, C6, C7, C9
